Paper: PMC10806742
Gene lists read by software from the paper's tables and supplementary files (Rummagene). Names were converted to human gene symbols, whatever the organism studied; row order is not kept.

Column: main.nxml-Table_1-Gene
Genes (8): CTNS ERCC6 ERCC8 FBN1 MYH7 RBM10 TSC1 TSC2
